Gene lists read by software from the paper's tables and supplementary files (Rummagene). Names were converted to human gene symbols, whatever the organism studied; row order is not kept.

Genes (193): FUCA1, TTC9, HLA-DRB5, GNAT2, CCR8, PSKH1, PPME1, CFH, CDC42EP3, CDC14A, IL6, FGF5, APOH, FBXW8, SOHLH2, NEURL1, EDN1, VPS41, IFT27, MED24, APOC2, GSTO1, SIRT2, ZBTB48, BPNT2, MAP2K7, AQP2, GIT2, NECTIN1, TLR4, TREH, CDC42BPB, BBC3, SLC4A2, PPP1R12A, VANGL2, CTHRC1, BOD1, PREX2, TNFRSF10A, CAV1, LOXL1, UMPS, NEUROD4, SLC26A9, SERPINB9, APEX1, B4GALT1, TUFM, CAMK1, IKBKB, PHKG2, GRB2, ACKR1, KPNB1, ZC3H13, PXN, NLRP12, INSRR, FGFBP3, P3H4, TSC2, TRAF2, PGLYRP3, HTR2B, ECM1, STAT1, XCL2, DNM2, CYP2A7, OPN4, ANKRD1, VASP, STAG1, PSMD2, SLC2A2, SKP2, STX2, DLL4, ATAT1, APC, TRAF6, ID2, PTPRO, PARD6A, NOG, NR1H2, TIMP3, ABCG2, LIPC, FEZF2, KCNIP1, PYDC1, CRYGB, EEF2K, PSMD14, ANGPT2, ARHGEF2, CD4, PDGFRB, RIMS4, TET1, AASDH, ZSWIM9, GLI3, POLR2I, SPPL2B, SELENOP, FAT1, SEMA7A, ICAM1, CHRNA9, RP9, DLL1, OR3A3, ERBB4, GPRASP3, PSMC3IP, CALCA, MDM4, TMEM39A, PSEN1, RPLP2, SLC39A6, DSP, TNFSF8, TRPV4, AGPAT4, RPLP0, OR11H12, PTPN11, ADORA1, SAMD8, PIK3CG, MSRB3, HOOK1, SNCB, VN1R1, CST2, VAMP8, NTSR1, IL23A, CDKN2B, MAPRE1, DDX19A, IGHMBP2, COL3A1, BIRC3, NPLOC4, DRD4, TRIM4, SUMO1, ZNF281, CDK4, HNRNPK, NUCB2, P2RX1, DPM3, GMEB1, CCR2, CHRM4, TGM2, CHMP3, BCOR, RBM10, SPTBN2, SLC18A3, PKD1L3, CCL14, LPAR1, TPX2, ARIH2, CCL4L2, SNX17, RAP2A, EYA1, NR4A3, CCL3, MAS1, VAMP5, VWC2, SFRP1, SSTR1, ITGB1, NTRK1, ELMOD3, ABCC1, GPR161, HNRNPU, NME4, TFCP2L1, CTNNB1, ABCG4
Column: pone.0200003.s006.txt--Unnamed_759

Genes (195): GPR68, ADCY1, CRYGA, TNR, FSCN3, SERGEF, FLCN, NFASC, SPRY1, ICAM3, GCH1, HMGB1, KITLG, LEPR, CHAT, PRKCA, SLC44A3, ADGRG2, INPP5B, PRKCE, TRAP1, AKAP6, PSMB4, NR4A3, A1CF, CLCNKB, RCAN1, SYTL2, PRKCD, TAC1, NLRP2, CSF1R, IL12RB1, ASPH, LONP1, IP6K3, PGLYRP2, RNF126, SLC26A9, HSD3B2, IL23R, F2RL1, DLG1, TAF6, HNF4A, NR2F6, SEMA3A, PMPCA, NMD3, ZDHHC13, GPR37, FGL2, APOD, PRPSAP1, SCRIB, FAM131B, PRPF19, HK2, GLUD2, MAP3K1, PNPLA5, THBS4, LUZP1, DSCAM, ATF6, NUDT21, H2AC16, TLR3, OFD1, TM4SF1, GNB3, COL6A3, JMJD1C, MRPS24, NUS1, TRIM27, CHTF8, NAPA, SPDL1, ZFHX3, ARRB1, MAP1LC3B, CCL20, RPS6, CYP2E1, ARF4, CFLAR, APP, KIF18B, ZACN, NOTCH2, FLOT2, CATIP, TGFB2, BGN, TERT, HTRA2, PNP, PRKG1, RNF8, BCL6, CDC42, ATP6V1D, NAAA, CYCS, PSME3, DOCK8, POLB, CACNA2D4, SPTBN2, LSM1, TIMM10B, GAS2L3, NXNL1, ATP2A2, YES1, ICMT, NR1H3, USP43, COQ7, FGF8, GATA4, TRAF4, AMFR, ARRDC3, SLPI, HLA-DRB5, XCL1, PRKCZ, PARK7, S1PR2, FER, SLC38A6, CAV1, XCL2, ATP2B4, ITPK1, RPSA, OBSCN, STX10, IFT122, GABARAPL2, SHMT2, CRTAM, ZNF585B, PSMB6, UBE2J1, RRN3, ZHX3, HAX1, CD8A, KDM1A, NCDN, PAK2, AGTR2, SMAD4, NR1H2, KRT9, SHANK1, MED17, AQP1, C9, PSMD14, ECPAS, VPS45, FNDC3A, KIF1C, MAEA, ARHGEF6, LRP6, TGFB1, HGF, SLC39A1, PRPF18, APC, ABCC9, LTBP2, PALM, RGPD3, KIF22, SOCS3, GPR3, PEAK1, CLN8, BRSK1, FBLN1, SLC39A13, CROT, GATAD2B, TBC1D15, CRPPA, GDF1, CLEC4M, EPHB2, GJA1
Column: pone.0200003.s006.txt--Unnamed_760

Genes (193): SHMT1, LRG1, TNKS, TUT4, ADAM23, QRFPR, AIFM1, F11R, PAK1, TACR2, OR52W1, LGALS9, LRIF1, HBZ, SYPL2, DHH, SOX11, HES3, ABCB11, G3BP1, PIAS3, OR51I2, MUC7, TRIB1, CORO1A, APP, UFD1, ATF3, SFTPD, CASQ1, TAL1, BAG6, RGCC, SORL1, EEF1A2, PRKAA2, PIGG, TJP2, LRP8, GDF6, AMELX, MEN1, APEH, MGARP, PDCD10, PTGS2, GTF2H4, ATF4, PTK2, OR10A2, RGPD5, RELA, WAS, IL2RA, NCOA2, ABCB6, HCRTR1, UST, FGF18, PAF1, CCL4L2, FGG, UBE3A, FGF7, TICAM1, NHERF1, MST1R, DLX3, FEM1A, OXTR, ITGB1BP1, MYH8, S1PR1, AK2, IL20RB, GSK3B, DENND1A, CCNY, HOXB9, OR8A1, OR52B4, OASL, SYTL3, EBAG9, PRND, PEX3, EZR, NDUFA3, IL6, MAP4K4, PI15, ALOX12, ASB7, TBCK, CNIH3, KLF4, RGS19, FES, UCHL1, FBXO22, PVALB, ARL6, JAK3, NTRK1, SLC10A3, CSNK2B, TSHZ3, SDCBP, PRKAG1, SMAD2, CYP27B1, DUS2, RBP1, WNT7A, ARG2, VASP, MYOCD, RAB10, MARCKS, BAZ2B, CDK2, POFUT2, MYF6, RDH12, AP3M1, MVD, TUBE1, KYAT1, CXCR6, PROP1, PAX2, BNIP3L, MAPKAPK3, PIEZO1, PYY, VAPB, CHRNA3, HRG, TIGAR, UTS2, MAD2L1, NCOA1, TSPO, RAD23B, NOTCH1, GPR160, CD44, SMARCC1, ESM1, ARHGAP32, SLC27A1, LMO4, RABGAP1, GRIN2D, RBM15, STOX1, BMP2, FEZF1, NOS1, P2RY13, IL1B, GRHL3, SEMA4F, PPP1R37, MRPS5, PKN3, ARNT, OVOL1, IRAK4, EBPL, SREBF2, CTNNB1, ACTN3, AKAP13, IRAK3, TNFSF11, NEUROD2, HYAL2, PEX19, ATF6B, PTGIR, OR13C8, CSNK1E, LIN7A, PCDHB5, TBC1D10A, CDCA5, PRDM1, RPS17, SLC6A11, CXCR3, TXNIP, MAP2K7
Column: pone.0200003.s006.txt--Unnamed_761

Genes (193): KIRREL3, SNX27, RALA, USP47, NKD2, RPL36, SFRP4, SCN4A, ADRA2A, ITGB1, CLCN6, LRRC59, CEBPA, SOX6, OR2K2, RHOA, DDIT3, TMEM115, LCE1D, EEF1E1, LIMA1, DCLRE1A, PROK1, PTGER4, NEFL, CAPZA2, PTGFR, HLA-DPA1, ADORA2B, ZNF451, APBB1, LASP1, AP1AR, NR1H4, TRAF1, PTPN6, GATA3, TNFRSF10A, NTRK1, SNCA, CXCL2, CIB1, RAB11B, TMPRSS3, C3, ITGB4, IFNA4, LRP6, SEC23B, CDC14A, DAXX, YWHAQ, FOXC1, CENPH, MTNR1B, MAP3K7CL, COA8, OGFR, PGF, RASGRF1, RAB4A, STK26, FGFR1OP2, ADCY5, RNF31, GZMB, OAZ1, FAM20A, CSNK2B, ACTB, IGF1R, MBOAT7, ZNF385C, SLC39A10, COLEC12, TRIB3, PBX1, ATAD1, MTHFR, TAC3, TRAT1, UBE2D2, STK11, IFNA1, SLAMF7, THRA, RPS27A, ITGB1BP1, LPCAT4, THBS4, FGD5, NRXN1, MARVELD3, RHBG, SPATS2L, POU4F2, MLEC, OPRD1, SPP1, PRODH2, NCR2, PARK7, IFI16, ADCYAP1, DLG2, RABGEF1, TLR5, PPP2R2A, CCNQ, SPDEF, SOX2, CHRM3, GCM1, GORASP1, PTPN11, DUSP14, VAV1, AKR1C3, RAB11A, CDKN2A, ARL2, PARD6B, MSH2, TLR7, APOBEC3H, YWHAB, TGFB3, MAPK8IP1, MKKS, RREB1, ANXA1, CTSL, EPO, CNTD1, CASP3, CCDC141, FLII, ANAPC4, ATP5PD, CASR, PKIB, NDUFA8, HLA-DRB4, ARHGAP44, GLI3, VGF, DUSP1, DNM1L, GDPD5, NTF4, TWF2, CD40LG, SYTL2, SFRP2, MRPL38, XAB2, H2BC18, NDUFB1, CREB1, ARHGEF5, PITX2, CDX1, ARHGAP10, PTGDS, TOLLIP, SNAP29, OR8U9, TNFSF15, HMGB1, ZNF280A, SLC4A8, ATP5F1A, OLIG3, BOK, CCL2, DIS3, FABP5, IZUMO1R, GPIHBP1, FXYD7, CASC3, VLDLR, CCNT2, BDH1, SLC25A33, RAB1B, TBXA2R, GCG, CLCNKB, TRA2A, MVD, PEX11B, LAMB1
Column: pone.0200003.s006.txt--Unnamed_762

Genes (195): CNN3, PDXK, LTF, DNAAF6, OR4S1, CD24, SLC16A2, SNX3, PPP1R36, FGFR1, TACR1, TBC1D3B, BRSK2, MAEL, KNG1, CHST12, CCNT1, OR56A4, GABRB1, ALG2, PPP2R5A, ADAMTS1, CRY1, NMUR2, OR10G3, SLC10A6, NPC1L1, SYDE2, RPS6KA2, TIGAR, GDF7, RAB17, VCAM1, UBE2G2, AGER, GRIP1, IL1RN, WAPL, SPTBN4, KIF4B, MYOZ1, CDC6, TXN, MEN1, CHD3, CHCHD4, SNX9, SPCS2, SKP1, NSG2, KCNT2, MESP1, NTRK3, LARGE1, ADAD2, WNT9B, NLRP10, TRPC4, NOTCH1, AMER1, ABCC10, GSK3B, DYDC1, ARL2BP, H1-0, PLA2G4D, CD14, HOXB13, PLPP2, NRL, ARR3, CLASP2, HSPH1, TNFRSF10B, TSLIG3B, NDUFA2, UBXN4, HTR1B, NFAT5, LTBP1, NLRP3, RTCB, RPS6KA4, MPO, PKN1, HDAC2, SNRPB, GSTO1, ZEB1, DVL1, NUDT15, ARPC5, ZNF681, CHSY1, GBA1, LBP, USO1, ANK3, IFT122, NCK1, RB1CC1, HLA-DRB3, RAB38, PIEZO1, FBXO8, MARK2, CD47, HENMT1, INSM1, P2RY2, ATF2, BAX, MT3, MYNN, P2RX6, PRKCZ, GLRX2, IFNG, CBX5, NGFR, NODAL, ELOVL1, ZNF664, PLAA, TMEM231, SLC34A2, ZMYND11, HBQ1, ENAH, SIL1, OLR1, MYB, ITPA, TRPV4, JUN, IRF1, PACSIN1, RPL13A, JSRP1, OGN, ATRIP, PLXNA4, FRS2, CD36, AGBL3, RHBDD1, SIM2, FIGN, AREG, CFL2, HEPACAM2, RAF1, GALNT2, GART, ZNF658, FGF10, SVBP, MIB1, KLF6, COL4A3, CCL19, USP30, MAPK3, FADD, FECH, GRXCR1, RBM19, CEP95, MMP14, MCHR2, OR5AL1, CD1C, CDON, AKT1, USP17L2, BBS7, MAP1S, RALA, ACAP2, ATF6, PAK3, HAP1, SOD1, PGM5, INS, HOXD11, NDEL1, MECOM, AOC2, BRCA2, NUCB1, BAZ1B, FGF20, CASP9, FABP9
Column: pone.0200003.s006.txt--Unnamed_763

Genes (195): SCD5, TLR10, TBC1D22A, PARK7, PANK2, TGFB2, C5, MICAL2, EPB41L5, CLDN1, PRAMEF19, TAL2, PFKM, PPIL2, SDF2L1, GBF1, SOX3, LMAN2L, PKDCC, AKT1, POU2F3, MEOX2, PSMB10, WNT8B, TRIM50, ATM, YAP1, RHOH, SHANK2, JMJD6, SFRP2, SFTPA2, PRKAA1, STRN, PTN, H2AC15, PLA2G4F, PRKD1, FLT3, ARHGEF15, CYP1A2, AGRN, ABHD12, DAB2IP, RAB8A, ABCB8, RBMY1A1, MNS1, DERL3, FFAR3, SHC2, MAPK7, HIPK2, TCAF1, ADAMTS20, SART3, PAK6, PCSK9, HPN, JUN, ARHGEF16, UBA52, PLA2R1, ADAMTS7, GGA1, ATP6V1B1, SLC22A13, HMOX1, RAB24, CTSG, GALR1, ORC1, PTGES2, SIN3A, OR2J3, CACNG6, SLC9B2, NECTIN1, ZNF28, UPF3B, MST1R, MCUR1, SYCE1, CHRNB1, TXNDC9, FGF1, SIK2, GABRQ, CHRNA3, FSCN1, LINGO3, EFTUD2, INS, MYO6, MYL2, NDRG3, SIRT2, EFNA1, RPL37, DAG1, KNDC1, FMN2, ETV2, C5AR2, H4C12, KCNF1, WNT4, SOX13, PRDX4, HLA-DRB1, CDK5RAP1, MYO10, MYH6, CCT6B, AKAP5, CDC27, MTRF1, CYFIP1, CRHBP, MAPKAPK2, THBD, MYO1G, ST6GALNAC5, KIF13B, ATP1A1, ITCH, KAT2A, MAP3K2, CHMP4A, NSMAF, TBC1D19, BBOF1, HTR1F, MCAM, SMC2, AREL1, TLR3, PRKG1, SPATA7, RDX, CCL5, MEN1, NDC1, FBXO5, RHAG, NLN, GZMA, SV2C, ROCK1, KCNJ8, CEP290, TCEA1, MAP3K12, PKIG, TIPE2, TLR9, GPD2, APOD, RPL6, OVOL2, BCL9, NR6A1, KCNA5, GDI1, LIF, NDUFA11, GAPDHS, CASR, CYP2A6, GHRL, FKBP4, HOXA11, ERBB2, CHMP2A, SLC26A6, CERS1, ARC, VHL, TADA1, FGFR4, RINT1, TACR3, GGTLC1, PLEKHA1, FOXA1, BCL2, EGF, PPP2R1A, GPHN, PYDC1, ROBO2, WNK1, MIF, PSMD3, MAST2
Column: pone.0200003.s006.txt--Unnamed_764

Genes (192): NEFL, EYA2, SIDT2, TAB1, MAN1C1, HOXB6, OSBPL3, NCOR1, MED16, OSMR, NOVA2, PRKCA, IP6K2, POLG2, GRM8, NUP153, MMGT1, COX11, GPM6A, HMGB2, MFF, PPARG, EPGN, APEH, ADRA1A, MAP1LC3B, KCNH4, TIMP2, GINS2, USP24, DNMBP, MYO7B, EPHB2, IL6R, IDI2, STC2, SLIT3, OR12D2, IRAK2, MLST8, TNR, P2RY1, FAR1, H2BC3, NTF3, TBXA2R, EIF2AK1, ASH2L, SMAD4, RAP2A, ING2, IL3RA, SLC30A4, STING1, HRG, KLHL34, GSTA3, DGAT1, MAGI2, ALDOB, MMP14, WT1, ADGRB3, CCL4L2, ABHD12, WAS, CD46, CEP126, MAPK14, CCL19, C4BPB, SKAP1, SLC13A3, FBN1, CHRNA5, NELL2, ADCY3, PSMA6, RAD21L1, ITGA3, SRPRA, ZCCHC9, FXYD3, LURAP1, CFAP126, SYNJ1, CHMP2A, FLRT2, MAPK1, CHI3L1, CDK5R2, POLR3B, RAB3B, PTGS2, SOCS4, NRCAM, WDR62, RUFY3, ZNF639, STIMATE, SLC25A33, DRD2, MRPL3, ARFGEF2, HMGA1, KIF14, TNFRSF9, DAP, PML, NTRK2, ACOX3, PBRM1, KISS1R, GPAA1, SPATA24, ARPC2, LAMP1, CCT8, PDZRN4, PINX1, MED10, VSIG1, ACACA, ATG9B, GAL3ST3, MMD2, NCKAP1L, SLC8A1, CDH4, ABCB9, UGT1A9, FGA, HGF, TLR4, CXCL10, ATP6V1H, CCNYL1, PTK2B, NAB1, KCNQ1, CHRNA2, CYP2R1, H2AB2, RHEB, TIAM1, RAC1, RHOG, ENPP4, VTCN1, GLS, ADAMTSL1, PDE4B, CD276, ALDH1A1, SERPING1, LIPC, ABCC4, SEMA4C, VEGFC, SUPT3H, MACROH2A1, CALCRL, IDNK, DAZL, SLC8A3, ACVR1, ASIC2, TSPYL5, METRN, FOXJ1, TEX10, SORBS1, CCNT1, RPL3L, IL17A, SLITRK5, EFNA1, ESYT1, NCOA3, ENO2, P2RX2, OR2A4, RAB15, PAX6, TTLL6, DNAAF19, ZNF280C, TYW5, UNC119, RAPGEF1, FGF13, PRMT5
Column: pone.0200003.s006.txt--Unnamed_765

Genes (188): SNX32, ETS1, MYO1H, KDM5C, PERP, H4C4, PRAMEF15, EIF5A2, FAM20C, SCN1B, SNX2, CCN4, CDK20, NAIP, ARL13B, ARHGEF37, STMN4, OPTN, SMG1, RELN, GABBR1, NOD1, CSNK1A1, P2RY6, FMN1, OR2J2, SMAD3, CXCL14, YY2, NKX2-3, SYNM, AIFM1, CREB1, PRKAB2, SETMAR, STAT1, ATF2, CERT1, TNFSF11, FUT2, DPEP1, OR2AJ1, BHMT, CCN2, SPHK1, TNFSF18, MICALL1, APOL2, SELP, LRRK2, KCNB2, BHLHE41, GDF11, WDR19, NDUFA5, FERMT2, KIFAP3, HPS4, SF3A3, EXT1, NGFR, ZFPM1, CCL16, BMP6, ATOH1, RNF151, SRC, SPHK2, PTHLH, RTRAF, SPOCK3, ZNF304, IRX2, TAS2R46, HIF1A, BCL2L14, PROM1, GATA6, TPCN1, SHC1, CASQ1, MOAP1, FCER1A, DEUP1, DNHD1, PRKCQ, NDUFB2, SPTA1, PINK1, E2F1, HYKK, IL13, TRIM55, IRF1, MIS18A, OR2C1, IL4R, OR8U8, KCNV2, CACNA1I, TGFBR2, GREM1, LAMTOR1, CTNNBIP1, DOCK10, EZH2, CLIC4, SYNE2, INPP1, WNT7B, NUTF2, DLG4, CCND2, ARHGAP15, MYOCD, PDCL3, CEP20, PARK7, LRP1, CTSB, BUD31, INTS7, EDNRA, PLA2G1B, PSMC5, KCNK6, AGL, ADGRV1, UBE2S, NDUFA12, VPS41, PRKG1, SOD1, ADAMTSL2, SEMG1, RAB3IL1, STARD13, PID1, PGRMC1, RASA3, ZNF280D, ELOVL7, ATP5MF, ITGB3, SNAP25, PAX5, PIK3R6, UBE2D1, PTPN5, GPER1, RPE65, TIMM44, PRKAR2B, TIAM1, PLK2, TSPOAP1, NCAPD2, GPR65, CCL19, TMED5, RAB7A, CAPZB, YES1, MAP3K7, THNSL2, ZNF622, SRSF6, COBL, AP3B2, VCP, MBD1, RADIL, TBC1D3F, PPM1A, PLXNA4, TNK2, KLHL20, CALU, GSTZ1, USP33, KCNJ12, SSTR4, DGKQ, KIF13A, RAB2B, AFMID, NRXN1, SLC22A16
Column: pone.0200003.s006.txt--Unnamed_766

Genes (193): STARD7, PRELID2, YWHAB, PAX7, MMP9, H2BC1, NUP50, LAMTOR1, CYP27B1, CRACR2A, INCENP, C3, PSMC5, TCF7L2, SMC5, NCS1, DACT1, IL33, AFF4, RPL11, JAM3, ADGRG6, RRAS, MTMR2, AP3M2, OSM, RAP1GAP, OR2V2, GLA, NPTN, PKP2, MGAT4B, CLN3, REG3A, CUL3, ACSM1, CILK1, NSD2, GPI, MAPK8IP1, KLF11, NOTCH4, SPACA7, ZNF154, GABRA4, POMC, GRHL2, AMD1, TRIM55, EGFLAM, IL17F, NKX2-5, RPS27L, IDE, NRP1, CORT, MFRP, CITED2, ITGA1, PDPN, TCFL5, SLC40A1, CAPRIN2, CCNE1, KCNQ2, KLF9, PLAGL2, GDNF, WNT10B, IQGAP3, KLRK1, PKP1, P3H1, LDB1, RAPGEF1, NF2, RAX, BAG6, SLC26A1, SCAP, TAP1, ADAMTS3, CDC27, SLC38A8, CPLX1, PLK1, CFH, GNAI2, SNX1, PAWR, RPA4, REV1, IFNA2, TPH1, DEFB107A, FLNA, FGFBP1, ZNF675, RPGRIP1, KCNC1, NDUFA12, H4C12, GLRA1, CCL5, DMPK, LARP1B, ADAMTS2, RFTN1, SLC22A6, FLT3LG, CASP8, IARS1, PHETA1, GCAT, EPS8L1, EZH2, CASP12, ZCWPW2, WNT9A, SLIT2, RENBP, SCN8A, MAEL, CEP85, PZP, STX5, LRRK2, SDC4, XPO5, ANGPTL6, CDKN2D, PIKFYVE, LAMTOR3, RPA1, C1QBP, SLC11A1, SURF4, MUTYH, AARS2, NUP133, PAK1, IPO4, FZD4, ATP1B1, XCL2, GALR3, CFTR, TRIM5, STK24, OR52D1, OMD, EIF4E, FBXW11, NPC1, TRAF4, MVK, AEBP2, TANC1, MYO1A, WT1, GPR19, KERA, PLAAT2, CHSY3, HLA-DRB4, DRGX, PGLYRP1, PRKCB, ACKR3, JAKMIP1, ALDH1A2, PSMC3, MYOG, CCKAR, CWH43, TPR, SCLT1, S100A8, CYP26B1, FGG, CCL20, ZC3H12A, PIN1, PAK2, NFKBID, MYO1E, CARTPT, RPS15A, PTPN1, AHCTF1, IRAK2, ADCYAP1, ECT2
Column: pone.0200003.s006.txt--Unnamed_767

Genes (189): KRTAP20-2, ERAP2, SUFU, SLC30A5, SOCS7, SIM1, PRR3, CHM, GJA8, KLHL12, SNW1, NMB, PDE6H, DRD3, PRKACG, LMO3, C1QA, WASF1, FSCN3, ITGA2, NDUFS4, TYR, PIK3R3, C8G, RASD2, IFT140, FUOM, ATP6V0C, SIK2, SLAMF6, IRS2, BUB3, CBLC, STOML2, ILK, OVOL2, WWC1, ZSWIM3, MAPK15, CPLX3, ABCA7, OR6T1, RGS2, OBSCN, AEBP1, UQCR10, AP2B1, HAUS3, SSBP1, PIP5K1C, ZBED1, SMAD3, CACNA2D1, TXNDC9, JADE3, CCR7, ADAMTSL1, LZTS1, TNFSF13, TMEM225, EREG, PAK1IP1, NFATC1, GTSE1, KCNH6, FOXL2, SLC30A7, COMMD1, DYNC2LI1, RDH5, LUM, OR5M1, ZPR1, ALOX5AP, ARL6IP1, CFAP74, ATP8B1, TSG101, WASHC2C, SMG6, PARK7, PPP1CB, NLRP12, PDE4A, TARBP2, CHRNA7, SPTA1, NKX2-8, FOXF2, SYCE1L, TMED10, TAC1, RAD9A, FGF8, PTK2B, MTPN, ZNF746, GPR179, PAM, WASF2, FOXN4, FMNL2, EML1, LRP6, SYTL3, IL1B, NT5E, PARP10, TNNI3, DLG3, ATP13A4, MLC1, PPM1B, MGLL, TBC1D3C, SYDE1, RAB1A, PMEPA1, MEFV, DUS2, CMTM8, IFNA8, HBZ, TMEM127, RAMP2, CDC14A, USP3, POFUT2, FAS, PRLHR, PHKG2, SPRED1, SEC61B, SLITRK6, BOK, ANXA7, CTNNA1, TRPV1, SPTSSA, H4C6, WNT5B, LIPH, YWHAZ, SMYD1, INHBA, DDX54, SLC35B1, KIT, MYOC, AFTPH, NEK4, ATP2B4, ABCF1, THNSL1, ATG14, ARPC1A, MICB, C3AR1, PLXNA3, FER, FBXO32, GUCA1A, AKAP1, NOS2, CNOT7, UQCRHL, ATP6V1G3, VPS28, CDK5RAP3, ALKBH2, EPB41L5, HMGB2, TNF, PDGFRB, ABCG2, MYH8, GRM2, U2AF1L4, GTF2F1, CDC42, CEND1, PRKAA1, CRH, NKX2-1, TPI1, APOL3, ARL2BP, HLA-DQB1, KCNA1
Column: pone.0200003.s006.txt--Unnamed_768

Genes (190): SYT5, CNGA4, NCS1, CXCL12, BAZ1B, SIX2, HTRA2, TMOD4, LRRC8D, SYBU, RUNX2, PSME1, KRT16, OR4F17, KIRREL3, HDHD5, BEX2, IFT74, KLHL20, KDR, HFE, SHROOM3, KITLG, ZC3H12A, OGDHL, TEK, CDK19, ADCY1, CHMP6, MACROH2A1, CLCN5, KIF20B, OR2AG1, ANAPC7, VEGFD, ATP13A2, ITPR3, SLC46A2, CCL7, SALL3, ABI1, GREM1, ADCK1, THY1, DGKE, BRD7, CAMP, AARSD1, FBXO5, CD46, ZMIZ1, MYOD1, AXIN1, FZD4, CCR2, MAP3K12, ATP7A, TXK, XRCC6, TGFB1, SERPINA3, SART1, WNT8B, SSX2IP, PNP, GUCA1C, RPS26, MKI67, PRKAG1, F11R, PPM1B, RPL24, EZR, ACP6, PLBD2, COQ2, NUMB, TBX1, ZAP70, SEMA5A, ESR2, SNAI1, AVIL, CDK5, CFAP46, DNAJC7, ACVR1C, TAS2R10, CD68, SP1, RPL17, RAPH1, NDUFS2, ATP5MG, CAPN2, CAMSAP3, PLK3, CARNS1, ZNF16, OR9Q2, ATP6V0A2, TMEM174, DNAJB11, RPL4, UGT1A8, HOMER2, SLC5A5, CD276, ITGB1BP1, KRIT1, NR0B2, PIWIL3, SP3, PTN, TSPAN14, TRH, AXIN2, NDUFA3, TFDP1, TGFBR1, TRPM5, ASTN1, SHH, TNFRSF6B, BRMS1, HLA-DRB5, COX7A2L, AVPR2, ZBED11, ZNF580, PPP1R36, CCKAR, TTK, ABCF1, H3-4, PIK3R6, RPS6KA2, ADGRG6, XRN2, FOXP1, PEA15, CHD5, SNAP47, CCNT1, EIF4EBP2, RELN, RXRA, CCDC137, UQCRQ, FGB, JAK2, FLNC, PIAS1, AGO1, USPL1, PTPN22, PAK1, PDCD10, CASK, PLCG1, HLTF, GPAM, AZU1, GAK, IFNA2, SRPRB, SGK1, TOR1A, EIF2B4, KIF18A, FGF14, CD40LG, ATP6V1D, AP2S1, ANXA6, RETN, XBP1, PKD2, CD53, HIPK2, RAB10, FEZF2, STMN2, BFAR, SYNE4, NCK2, MAP3K7CL, TLR7, ATCAY, GDF7
Column: pone.0200003.s006.txt--Unnamed_769

Genes (184): HPN, PRKAA2, SIGIRR, PRKCE, TXNRD1, TFAP4, SMURF2, NODAL, MAP3K15, SBF2, VAMP5, OR2T27, KDM4D, ADM, PYGM, P2RX3, ARHGEF18, EPB41L3, IREB2, GAK, PDE4D, DHODH, NTRK3, POMK, RXRA, TBCK, GC, PSMD5, PHB1, APOA4, MYO9B, PLCG1, ACO2, KCNK2, DDIT3, NHERF1, AVPR1B, CCL22, USP34, WNT6, POU4F1, MAP1A, KCNN4, NLRP12, TRHR, PIK3C2A, CNTNAP2, NLRC4, HLA-DPA1, MAP3K11, SYT6, BCR, SEC22C, KSR1, SSPN, ATF7, PNP, TRPV3, PRAMEF25, NDRG4, UBE2D1, UBD, ITGB1BP1, BCLAF1, ZBTB16, STYX, PCNT, CCND1, PPM1K, PCDH8, ANXA5, DAPK1, CHRNA6, SEC13, CALM1, BRD1, OR10G6, NCR3, TMOD1, FABP6, PDLIM5, USP44, IFI27, WNT7A, ITGA5, ORMDL3, NRG1, GCNT2, DEFB1, IFNG, MYC, EXOSC2, LTBP3, PRPF31, ATP1B4, MAP3K7, AATF, ANGPT1, GNAS, SNCB, SRGAP1, TCF3, CRHR2, PAH, ARL17B, SEMA4C, SFTPB, SKAP1, OR10H3, SLC5A4, EEFSEC, CLEC5A, VEGFB, CCL20, PIK3R1, INF2, DPYSL2, ATP10D, HOXA2, HES2, RPL26, BDKRB2, HTRA2, CTNNB1, ZDHHC13, SIAH2, USP16, AVPR1A, H4C8, LMO4, PIBF1, MAML2, CCAR2, SDF2L1, PDGFA, SPTBN5, EIF2B5, NLRP10, CIDEA, DTNA, MYF5, MRPL4, HYAL2, RNF11, CREB1, OPRM1, PCDH17, PDGFB, NFKB1, METTL14, FFAR4, GABRD, CALML5, OR2T33, FRY, TTN, PCGF2, DEDD, STAT2, DGKD, NPM1, SDC2, BASP1, ARHGEF5, TYRP1, RPL31, STARD5, IFITM2, SLN, RNF187, RPF1, BUD31, ADAP2, PTEN, FRMD7, RABGEF1, MSH6, OAT, CXCL11, KCTD10, GJA1, ERCC1, E2F8, NFKBIA
Column: pone.0200003.s006.txt--Unnamed_770

Genes (188): SERPINE2, FLOT2, PRDX3, RPS2, CTSC, PSMC2, CLIC4, TF, SIX3, OPHN1, HCAR1, NR4A2, ITGA2, AKR1C3, KCNK13, P2RX7, ERCC8, NDC80, BCAR1, RNF112, RGS8, EPO, TRDMT1, CNIH3, H3C12, ENO3, CCAR2, SERPINA12, CDK4, LCMT2, TNNI3, CDKN3, PLA2G15, HIPK1, ANKH, RAG1, ABI3BP, TIGAR, MAP1S, UBE2B, POU2F3, SERPINE1, UBA1, GFRA4, USF1, GOLGA2, HLA-E, PAX8, LEPROT, AHSG, ATP5MC3, SGMS2, CDC25C, IL2RB, HRG, SETX, TEKT5, MAPK1, KCNA4, TH, LRRTM2, CCND1, MYL11, CUL3, CBARP, IGFBP5, SLC41A1, RAB17, SSC5D, SLC9A3, GAS6, ERCC6, AHNAK, SPARC, MRPL11, FOXB1, VAMP1, TRPM8, ADGRE2, UPF1, SUMO2, GDF2, TPM3, MRI1, UCHL1, WDR33, ACSM4, SPATA31E1, TRIM25, DKK4, TNIK, NOS1, EPHA4, GMFG, OR51B4, SRP19, ECE1, ARID3B, SEMA4F, RBL2, TRIO, NKD2, CFD, CTSL, CALR, IMPDH2, CCN2, CHCHD1, ABCC9, CDC42EP2, DOLPP1, SOD2, PLK5, HECW1, MTBP, NEDD4L, IFT140, CAPRIN2, SP100, PCSK9, SFN, ATP6V1A, FKBP4, ARL3, RNF144B, RXFP2, NLRP8, TFAP2B, ERAP1, LIN7B, ITGB1BP1, SPIRE1, TMOD1, LMCD1, KCNB1, UBE2D4, ERBB4, ANKRD27, ZNF282, HOXB1, HDAC3, RIN3, STX4, PDE4D, ZFP37, MOV10, EFHC1, SAXO1, PTGDS, SLC24A4, TCIRG1, TSSK4, ZNF536, AOPEP, ADRB1, SMAD9, GCLC, RIPK2, RACGAP1, CRYAB, BAX, MBD4, SHISA5, GPD1L, CPNE1, CA9, STIP1, DUT, ATP2B2, SLC1A7, NTRK2, PARP1, GPS2, PEX1, BUB1B, CAV2, PTPN11, FFAR3, HPCA, TNFRSF6B, SELENOS, MECOM, RORC, SEC11A, UBE2U, HP1BP3, TNN, DLC1
Column: pone.0200003.s006.txt--Unnamed_771

Genes (186): PDGFA, OR14C36, EGR3, DYNLL1, CARD14, PRKAR2B, MUC13, SOX8, LINGO1, CCL14, SLC25A28, ICAM1, LONRF1, BLOC1S2, OR2A2, PIGH, CCL26, CD177, USH1G, KCNN3, PNKD, NOS2, ASCL2, PFN4, DCC, LOXHD1, TYRP1, RPGR, MARK4, ANKRD1, MUC5B, OR6J1, NOD2, EXOC3, SERP2, FERMT1, DMRTC2, SLC4A7, PYGO1, CD40, NUP37, EIF2AK2, NDUFS6, IDH1, CCT6B, MS4A2, SUMF1, CST7, ARHGEF10, ATG14, CD63, PNPLA7, IL1R2, SNCA, TTYH1, RAB3C, MMP12, TNF, MASTL, HSPH1, AKAP9, TRIM29, SLC9C2, XBP1, TBX5, CASP8, DISC1, ADIPOQ, UBE2H, CARD8, CENPC, GNAS, KALRN, PLTP, MAP4K2, KPNA3, ADRB2, ITGB1BP1, ADGRF5, EFNA3, MTA1, PNMA5, IKZF3, GPER1, CATSPER1, THBS4, OR1K1, SRD5A2, RIMS4, CDKN2AIP, AGK, AURKB, DLL1, TSPYL1, DRD5, PDGFB, BRAP, CBX3, DVL3, HTRA2, EXT1, LGR4, STRN3, FBXO32, RND2, FER, GM2A, TIAM1, ASPSCR1, NTRK1, OVOL2, SEMA5A, CLPSL1, HDAC7, WBP11, SHKBP1, ING5, KIF13A, TMPRSS6, RIDA, RAB3IP, MAP4, SPPL2C, GUCA1C, SLC7A3, KCNA2, PLPP5, VPS25, ABCB8, RHBDD1, ZCCHC17, GGA1, SLC6A3, ATM, PPARD, KRAS, TRPC3, BMP10, IL23R, AXIN2, RAB31, HIC1, EDAR, EPHA4, PTPN5, CALCOCO2, NFATC2, RBM20, RHO, ENC1, NLRP8, GLUD1, FBXO5, CALM3, DYNC1I1, HS6ST1, ABCG2, HTR2C, TRPM8, RAD51D, TBC1D5, TP73, GBP5, ZNF81, CSK, OR6A2, RIPK2, CCDC39, LMX1A, SOS1, MACF1, NAA25, RAP1B, PRKAB2, CNTN2, WNT2, GFM1, PTHLH, P4HB, NUCB1, PAFAH1B1, DCPS, PKDCC, DRAM2, NPM1, CLEC4A
Column: pone.0200003.s006.txt--Unnamed_772

Genes (185): UBE2D3, EPHA4, RGS20, IRF3, ZNF837, CXCL13, RAB26, H2AC15, WDR46, C6, NTRK3, PSMA2, CDCA5, PSMC3, F2R, MAPKAPK3, SNAPIN, HPD, PKD2L2, MTAP, F2RL1, SPTB, TRPC6, RTP1, ZNF35, SMO, POU3F1, LRFN5, OXR1, FAM168B, PSMB2, PAXBP1, RAB3GAP2, BCL2L12, ALOX12, NNAT, BMP5, SEMA3E, CACNB2, RAB11FIP3, PTK2, ZC3H12A, NAP1L4, SLC30A6, LPCAT1, PLAUR, GSTM2, MED31, SRD5A1, VLDLR, SFXN1, SLIT3, GDF1, NR1H3, PIGZ, RAB28, C1QTNF2, ECSCR, POLR1B, DCX, RXRA, NANOG, NDC1, TJP2, MGMT, NRARP, DDAH2, CD209, PSMD9, NOX1, LRRTM4, KLF13, C5AR1, GTF2I, PDE5A, RTN4R, GTF2H1, LDB1, SFN, H4C6, TPR, UBC, THBS1, KIF6, PTPRZ1, SOX10, FLCN, TIMM50, CKM, TRIM32, CHMP4B, PTGFR, SLC5A8, ACTR3C, FZD1, STK4, B3GNT7, PKP2, TEKT3, SZT2, ABCB6, UBL4A, BCS1L, HTRA1, CD86, PROK2, ANKRD17, MAP2K3, CCL2, SEC24A, ADGRV1, CIP2A, FOXO3, PRKCE, PTAR1, SAMD4B, IL7R, C1QTNF4, TFB2M, ABCA4, IFI6, RGN, FOXC2, INPP5K, GABBR1, GPR107, RGS9, PLXNA2, ABCG8, RPL7, STRIP2, ABI2, LYN, TRPV1, TBX3, SSX2IP, MRPL34, RAB23, RPL39, PACS1, ISL2, PAX9, ACTR5, HAVCR1, RAP1GAP, OR13C9, RYR2, HSPD1, ALK, DIPK1C, PIK3C3, HTR2B, PAQR5, MDM2, ANTXR1, KDSR, OLIG2, USP22, GZMK, SRF, DRD1, RALGAPA1, ADGRE1, LTA, DMTN, P2RX2, TMEM201, SORT1, CKAP2, PEX3, PDXP, UQCC2, HLA-DRB5, CAMK4, DSC2, TSKS, REL, PRELP, ASF1B, LIN28A, OPRPN, DDX25, OR4M1, CMTM7, RAB35
Column: pone.0200003.s006.txt--Unnamed_773

Genes (188): SH3RF2, REG3A, NPFF, DPCD, PRKCZ, APOE, RPL10, MMP14, VWC2L, ADCY5, TMEM198, FOSB, CTSK, CACNB4, ABL1, OSCP1, SLC27A4, ERGIC1, SOX11, HMGB1, PPEF2, CYP4F11, TLR5, IFT74, NUP85, WDR19, LDB3, MRM2, PRKG1, PTGDR2, CFL1, EPHA2, SEC22B, RECQL4, SLC16A2, P2RX7, PSMD5, YBX1, CD59, UBA1, NSUN4, BIN3, USP43, CDON, PNPLA3, E2F1, MORC3, SPN, CD24, FBXO25, CHST11, SLC26A6, NME8, PSMB5, SERP1, MT3, MAPK1, COL4A3, PDGFRB, ECRG4, KCNQ4, GPC4, AKT2, PRKAA2, F2RL2, PKN1, COG7, POLR3C, GTF3C4, RAD23B, CEMIP, TGOLN2, TULP3, SP9, KDM5B, PARD6B, KIF5B, CCL23, GGT6, TMBIM6, PDCD6, HUS1B, ICAM1, ADCYAP1, HIPK1, JAK2, FAM161A, AGO1, MBD1, CCL24, CSAD, RPL13A, OGT, CHEK1, OR10S1, ATP2B4, ZNF236, PIM1, L2HGDH, HERC1, MYO1E, BMX, ACR, ZNF488, PRKACB, MSX2, TSHB, CTNNA1, SLC44A4, EIF2B2, ZBTB16, PTPRN, B3GAT3, MYH11, CAV1, DKC1, ODAD2, GATA3, IHH, SERTAD3, WNT16, VAV1, NCAM1, EYA3, ABCG8, PNPLA8, CHRNA3, KYAT3, ACTG1, GNAL, MAP2, RAC3, TENT4B, AWAT2, CD80, TOMM7, KCNC1, PPP1R15A, SEMA5A, ALX4, UBB, IL2RA, HTR1D, CDX2, PTK2B, CCN1, REST, LIN7B, CSNK2A1, HTR2B, MRPS12, ITGAX, FAS, HES1, SYK, CDC42, CXCL6, ERBB4, EPS8L1, SLC29A1, AJUBA, ERFE, FBXO10, NME7, CSRNP1, MAPK8IP3, SMARCD3, OR1L8, RCC1, ARF1, RAB7A, HSPD1, RNF31, CADPS, PAQR7, HERC5, EIF5A, PSAPL1, MYO3A, CLDN7, EFR3B, PRNP, KIF27, NOD1, CLEC6A, SRC, SRPRB, IL31RA
Column: pone.0200003.s006.txt--Unnamed_774

Genes (185): CCDC8, IFIT1, CARD10, TSHR, TAF9, HAND2, CBR1, CHD1, ANGPT1, RELT, GPHN, GNL3L, MEF2D, ABCB4, ARSG, RAC2, APOE, THRB, PTGS2, NFXL1, STXBP5L, ARRB1, SGK1, RBM38, ATP6V1D, APOD, HOXC11, PRLH, NKX2-5, MFAP4, CCDC92, NDUFS1, AOPEP, WNT2, UBA52, SERP2, NCK2, CAMK2D, EIF2AK2, FGD4, CYP7A1, GCG, SPAG16, SLC26A6, MEAK7, MPI, SERPINB6, ATP1B1, GPX4, CCL24, EPOR, AREG, GLP2R, RARS2, KANSL2, MGST3, HERC3, C8orf44-SGK3, GXYLT2, RAB7A, EPHA3, ADCY6, ZCCHC4, HGF, MAP10, ENO1, GPM6A, FZD2, SETMAR, TNFRSF11B, IRF9, ACVRL1, PLXNA1, CHSY1, WT1, RAB40AL, MYO5A, IGL, SOX8, PIK3CB, ACOX1, PRKCQ, RNF115, SPTB, TMEM176B, ERN1, NSUN3, ADRA2A, PPIF, XCL1, POMK, IFT25, NUDT18, TERT, DEFB118, PPP1R14C, HDGFL3, MAP1A, NOB1, RASGRP1, TMEM203, OR5P2, SRI, USP50, RGS6, CEBPE, CYB5R1, OIP5, GAS6, SPAST, KPTN, CHEK1, SPOCK1, GPR146, AQP9, NOS3, CENPW, THY1, CRIPTO, ENPP7, ALDH9A1, RBFOX2, MAPK7, PDE8B, SYP, SOX14, KDM1A, CDCA5, CDHR2, SLC39A11, RHAG, VNN1, BBS1, GNLY, ARFGEF2, HNRNPA1, OAZ2, BRINP3, PRKCD, KRT35, RPS21, TMED10, ZNF513, HK1, MAP2K1, PPP5C, MARVELD1, KDM5B, D2HGDH, HLA-DPA1, SMAP1, ELMO3, GPC3, SDCBP, ABCC8, HOXD13, CD74, WNT1, NUP37, RREB1, CPA3, LAMA5, DAZL, ZNF235, SMARCA2, SMC4, IL6, ARF6, TBC1D3, SNX27, LDB1, CORO1C, DARS2, CCRL2, ABT1, POR, IFNA10, IL19, CFP, NHERF1, PIK3R2, RPL6, NUP50, FLT1, LFNG
Column: pone.0200003.s006.txt--Unnamed_775

Genes (187): LMNB1, PSMD10, SOX11, RAB13, ZBTB17, PRKAG1, EXOSC6, CCL2, ECT2, ARPP19, ATP8A1, CRHR1, TIMP4, PSMC3, KCNK2, YAP1, SST, DOCK6, LHX8, THBD, SLC25A43, C5, AKR1A1, CECR2, PKDCC, CTNNA2, DTYMK, DDN, DERL3, CD34, RGS14, SEMA3C, RNF11, NENF, PTH, SRGN, PARN, NFE2L2, SLC38A7, KCNG2, MYO1C, APOBEC3F, ZBTB4, H4C15, OR1L6, SLC25A19, GNAO1, CASQ1, H4C14, EDN3, CDK1, ERC1, TBX20, RORB, TRIB3, H3-5, CELF4, OLFM1, HEY2, PAQR8, GCNT4, PAX6, HMX2, RNF44, KCNH3, CD4, TIAM1, HSF1, CCR2, PACS2, MAGEA3, FABP1, CTNNA1, CDS2, SRC, TMED3, ZNF207, VCP, WNK2, GRIN1, FOLR1, SGSM2, LIMK1, KCNB1, GALR3, NBN, ACOT11, IMMP1L, PEDS1, IL7R, CACNG2, NDUFA9, SZT2, STX1A, PLEKHG6, OR14A16, HYDIN, FGFR1, TGFA, SAR1B, PPP6R3, MIB2, KLHL17, NDC1, OR51B5, RABEP2, CEP85, NF1, LIFR, MIB1, MRPL37, SBSPON, TNFAIP3, B4GALT6, YIPF1, CACNB3, UBA52, SPINT1, TNPO3, PPP1R13B, MAPK12, TIMM23, NCF2, STAT5B, DFFB, TERT, FAS, HBEGF, SF3B2, COTL1, LITAF, INS, CTSZ, KIRREL2, XRCC4, MAPRE3, WDR45, RAB40C, ELOVL5, DSTYK, PIK3CG, IFT172, PFKFB1, CTSV, ACAD11, NPC1, SLC6A17, NCAM2, GPR39, MST1R, FOXL1, HLA-E, TRIM22, MAPKAP1, MARCKS, NCOA5, KCNK6, NEU2, ATP6V0D1, MYBL2, MTERF4, NDNF, ZNF703, SARM1, SEMG1, EFNA1, GNL3, PSKH1, SFRP1, DENND6A, ETV3, OBSL1, ABLIM3, CELF2, TK1, FGF8, S1PR4, FGF10, OGG1, OR5AP2, XPA, SEC23A, KLF4, CDC27, GCG, ENTPD8, FLVCR1
Column: pone.0200003.s006.txt--Unnamed_776

Genes (184): SYNGAP1, PEMT, PURB, SEC11A, CSRP3, DNAH3, NFYA, B4GALNT1, MTTP, RNF175, PTH, MDM2, STAM2, IKZF4, CXCL10, PIK3R6, OR52N5, WAS, SOX6, SLC9A4, SLC39A14, CNIH3, LOXL2, PTK2, NHERF1, PCGF3, SOAT1, CCL21, PDGFRA, SAXO6, AP3M1, NSDHL, ATP6V0A1, PELI2, TFAP2B, OR2A12, HNRNPA1, BRD4, WEE2, SLC32A1, ITGA5, UST, CELSR2, RPP40, SPINK7, PTGER3, NAIP, CR1, CRBN, ANGPT4, MFGE8, FLNA, RBBP7, IL2, FNBP1L, CX3CL1, TSGA13, ILF3, TMEM86B, POLR1G, NUP98, SOX4, CREBBP, NDUFS4, NR4A2, CYP2A6, GPR176, WLS, RCBTB1, PTGFR, H4C3, COMMD1, NETO2, PLCG1, PTTG2, PDZD11, FCN2, MRPS27, CHRM2, BTBD1, LDHA, SMO, LIPG, HID1, KRTCAP2, BMP7, ACOT9, IRS1, NDN, TNFRSF10B, OPN1LW, TMEM120A, PLSCR1, KLB, TIMP3, CALHM2, OR2L2, GNE, BAX, SMURF1, KCNG3, CCKBR, APOBEC3H, KIRREL3, HIPK4, PLEKHG5, NFATC2, DICER1, SS18L1, TNIP3, ALOX15, ZNF287, RBFOX2, RPS6KB1, WNT7A, BMP4, MUC17, TLE1, RAB8A, FGB, MUL1, CLCA4, MAPK8, TUSC3, DYSF, CCT6A, CITED2, HVCN1, DENND4C, DNAH8, HMGN3, DNMT3A, KL, TOR1A, IGF1R, ITGA6, SPOCK1, HDAC3, DHX58, SFRP1, LSM3, VGLL2, IFNA21, ZMYND11, JUN, BID, STK4, MYADM, KLHL22, RELN, ATM, YWHAG, KLHL3, PKHD1, PLXNA2, ATP6V1E1, MDFI, SEMA3D, MAPKAPK3, SLC4A10, STK10, XBP1, LMNA, MITF, YWHAQ, ABCC12, MRGPRX3, MUC5AC, KDM6A, IFIT5, DCLK2, RPL13A, FZD10, RGS11, CTNNB1, PEAK1, POLR3H, NME2, RUVBL2, KNG1, NLRP3, ERN1, DLL1, SBDS
Column: pone.0200003.s006.txt--Unnamed_777

Genes (183): VHL, SLC24A5, CASP3, TXNIP, ZNF573, MAP2, TNFRSF10D, IFNG, VAMP7, CAV1, OPRPN, MAPKAPK2, GHRL, NPC1L1, MAP2K3, RTN4R, OR8B12, KIAA1549L, RCE1, PGAP3, MTOR, GTF2H4, CACNA1H, NIBAN2, ARPP19, CYP46A1, PCP4, GDF3, POF1B, EML1, SDF2, ASIC1, CAMK1D, NUP210, TEX15, WNT5B, PHLPP1, CROT, JUNB, ADCYAP1, SYT2, IL13, TFDP2, HMGB2, NSD3, DNAJA3, SH2D1A, DYRK1A, KATNA1, CCL11, KPNA3, TNIP2, LCP1, SHB, MSTN, PTEN, NR1H3, BRAP, HYKK, NOL3, NRXN2, RACK1, CLIP2, ETS1, RFX4, GNAI1, AVP, AP1S1, SCOC, RPS19, ARSJ, CHCHD10, GAPT, ADA2, SLC20A1, RP1, TAAR5, SLC35B3, RAPGEF4, SOCS2, DCDC2, WDR11, RNF25, XBP1, FGFR4, DZIP3, KLK6, PRICKLE1, ELF2, PICALM, TRIM40, PYM1, NFKB1, ATRAID, DNAH3, PTHLH, MID1, DOCK4, JAML, ACER2, NOCT, RBFOX1, TMEM106C, RGPD3, DKK1, MZB1, MAGEA1, SETD1A, CHIA, TARBP2, IL36R, PLA2G4C, TRIM24, CCT5, SOCS3, LILRB1, WASF2, CYCS, SEZ6L, COX6C, KRT18, RACGAP1, ARNT, NDST1, PRODH2, RFTN1, MLC1, CUL4A, KIF13A, GRM2, RP2, PCYT1B, DRD4, PSEN1, MDFI, KLRC4-KLRK1, HEBP2, CD2, ATP1A2, C5AR1, OR6K3, EGLN2, GUCY1A2, AKAP5, ODAD3, FXR2, ACTN2, GRN, SNX1, DISC1, MMP9, IDNK, SHOC2, OR4E2, SGMS1, AQP1, FRG1, WASF1, MESD, RNASE2, TREM2, ARF3, EPHB2, MAP4K1, NKX2-1, TNFSF4, FYN, RGS9, CORO1C, NCR2, RAB34, MED25, PACSIN1, DHX35, H3C6, SMARCA1, FIBP, CSNK1D, KIRREL1, CEP83, SAMD8, SPNS1, FGF2
Column: pone.0200003.s006.txt--Unnamed_778

Paper: PMC6049916 (part 122 of 145)
